Paper: PMC6051209
Gene lists read by software from the paper's tables and supplementary files (Rummagene). Names were converted to human gene symbols, whatever the organism studied; row order is not kept.

Column: CAM4-7-3110.nxml--Gene_name
Caption: to the rays; the conclusions have been verified in multiple DNA damage related to molecules.**1**  A list of genes associated with radiosensitivity of breast cancerKu70/80 (XRCC6/5)DNA‐PKcs (PRKDC)XRCC1/XRCC2/XRCC3/XRCC4DNA LigaseRAD51RAD54BRCA1BRCA2ATMPARP‐1PTENTP53Cyclin D1 (CCND1)WEE1CHEK1TP21ERBB2ATGsARJUNSTAT1PKCRelA (TP65)c‐ABLSUMO‐1CDK1 (TP34)HDAC1IRF1
Genes (16): PRRT2, BRCA2, PTEN, ERBB2, RAD51, ATM, WEE1, AR, STAT1, ATRX, HDAC1, CHEK1, IRF1, BRCA1, JUN, TP53
